Paper: PMC9780074
Source: Rummagene, which extracts columns of genes from supplementary tables. Genes are given as human symbols even where the study used another organism, and not in the table's order.

Column: fonc-12-943874.pdf-2-Gene
Genes (32): ACKR1, ADH1B, C7, CCL19, CCL21, CCL5, CD2, CD27, CD3D, CD3E, CD79A, CD8A, CHRDL1, COL11A1, CXCL13, CXCL9, GZMA, GZMK, IGLL5, IL33, ITM2A, MFAP4, MMP1, MMP12, MMP13, MMP9, MS4A1, NKG7, SELL, SELP, SPP1, TNFRSF17
